Paper: PMC3823278
Gene lists read by software from the paper's tables and supplementary files (Rummagene). Names were converted to human gene symbols, whatever the organism studied; row order is not kept.

Column: jcmm0014-1962.pdf-3-Gene
Genes (5): MATCAP2 PCDHB14 PRUNE2 RNF182 UCHL1

Column: jcmm0014-1962.pdf-9-Gene_Symbol
Genes (25): ANXA1 ATL1 BHMT2 BNC1 CADM1 DOK5 DSP EDN1 FOLR3 GDF5 GREM2 HOXD3 MATCAP2 PCDH18 PCDHB14 PITPNC1 PLCL2 PRUNE2 PSG9 PTGER3 RNF182 SEMA6D SRPX2 STC2 UCHL1

Column: jcmm0014-1962.pdf-11-Gene_Symbol
Genes (17): ASPA CHN1 CPXM2 EMP2 ENPP1 EPB41L3 ITGA4 ITGA6 MECP2 PLPP3 SERPINE2 SLC1A3 SSPN STMN2 TNFRSF11B ZEB1 ZNF385D
